Paper: PMC9433802
Source: Rummagene, which extracts columns of genes from supplementary tables. Genes are given as human symbols even where the study used another organism, and not in the table's order.

Column: Table_1.xls-Sheet2-Supplementary_Table_1_Table_S1_List_of_differentially_expressed_genes_in_methamphetamine_treated_HIV-infected_mature_monocytes_compared_to_untreated_cells
Caption: mature monocytes treated with meth relative to untreated infected cells ( Figure 1C and **Table S1**)  Click here for additional data file
Genes (248): PMAIP1, IFITM3, DYNC1H1, CYBRD1, GPAT3, TMEM176A, CDKN1C, OGFRL1, ING1, EPM2AIP1, SORBS2, CPED1, CLEC4A, TLR7, LAMTOR2, AP1S2, CDCP1, TCN2, LMNA, DRAP1, HLA-DQB1, RAVER1, CCDC152, SLC46A3, GGT1, COXFA4L3, SRGAP3, MT-ND5, VWF, PSMB10, CKAP4, SNAI1, TMEM160, MVP, HLA-DRA, GBP4, GPR155, PSMC3, TAMALIN, MIF, ICAM3, NT5DC2, PADI2, ZNF622, TRIO, BBLN, CDC37, KIF26B, P2RY8, GIMAP2, KCNN4, BCL2L11, MMP9, MT-ATP8, CTTN, SPR, KLC1, TP53I11, HLA-DMA, MARCKSL1, MS4A6A, HLA-DQA1, ENPP2, FARSA, PPP1R14B, ZFYVE28, DOCK4, SAT1, TLR5, CELSR1, ASB1, TLR8, APOBR, RAB7B, LRP1, NR4A2, TBC1D8, CHN2, TXNDC16, GGTA1, HERC2, SIRPB2, PDXK, ADCY1, RGS2, NFE2L3, FLNA, CD4, TSPO, FUOM, DIRAS1, ALYREF, OAF, SENP7, LILRB5, MFSD12, ANXA11, MYH7, ATP9A, ITGB7, TOMM40, BIRC3, CLEC5A, CYBA, FLNB, PFKP, RPTOR, CLIP2, AOAH, TMEM255A, SPHK1, KLF2, SH3BP5, LRFN4, CIMIP2A, HSPA2, TXNDC5, NEIL3, RHOU, MT-CO2, LRP8, ZNF219, RASAL1, FPGS, ANP32E, CD109, RRBP1, CYSLTR1, SLC43A2, ABCB8, CAPN15, SELENOP, HLA-DRB5, VAMP1, HLA-DMB, TEKTIP1, GADD45B, TCF4, FNDC10, MRC2, PDLIM7, SCIMP, TNFSF9, FOSB, LUC7L3, MYL7, POLI, HLA-DPA1, ST14, LAMC1, MYLIP, MGAM, WHRN, CHCHD7, TPCN2, RASD1, CRISPLD2, CAPG, TUBB6, SPTAN1, LAMB3, MYO1C, ADAM8, POR, MT-ATP6, SMAD3, MPEG1, SLC16A3, INTS6, TIMM13, GSN, BHLHE41, CD151, CNOT12, EVI2A, MYH9, BMF, SIGLEC1, TIFAB, THOP1, CD300LB, NFIA, NCS1, LAMTOR4, ZNRF2, VAC14, KLF4, RNF125, ZBED5, IGF2R, PLK2, FCMR, MT-ND6, PAXBP1, SOCS1, TRIM22, SIPA1L1, CISD2, MAP3K1, MAFK, ARHGDIA, SLC9A9, ENO2, NOD2, LONP1, CLEC10A, KCNMA1, MT-ND4, MICALL2, SEMA3C, ZNF704, PLEC, HPSE, ADRB2, CFP, PCSK6, MYOF, CREBL2, CCNG1, VMP1, HLA-DPB1, TBC1D16, CSKMT, CCL22, NCLN, FYN, SLC40A1, BCAP31, SLC52A2, CD302, UMAD1, CTSK, SPIDR, NFKBIZ, EFEMP2, TELO2, HTRA1, RCSD1, SERPING1, SQOR, EVI2B, PSTPIP2, ATP6V0D1, RABGEF1, CFL1, MCEMP1, PPP4C, CAD
